Source: Rummagene, which extracts columns of genes from supplementary tables. Genes are given as human symbols even where the study used another organism, and not in the table's order.

Genes (8): ASS1, CFTR, DHCR7, NPC1, POLG, PRF1, SLC22A5, SMPD1
Column: pgen.1006915.s005.docx-0-Gene
Caption: presented similar phenotypes as affected humans, and heterozygotes showed a milder but detectable phenotype (**S5 Table**)  Phenotypic effect of mouse knock-outs (see main text).(DOCX)  Click here for additional data file

Genes (44): ALS2, ASPA, ASS1, BCS1L, CFTR, CLN5, DHCR7, ERCC8, FAH, FKTN, GAA, GALC, GAN, GBA1, GBE1, GNPTAB, HEXA, HSD17B4, IDUA, LAMB3, LAMC2, LARGE1, MCOLN1, NPC1, NPHP3, NPHP4, OSTM1, PEX7, PLA2G6, POLG, POMGNT1, POMT1, POMT2, PPT1, PRF1, SLC22A5, SMARCAL1, SMPD1, STAR, TCIRG1, TK2, TNFSF11, TPP1, ZMPSTE24
Column: pgen.1006915.s001.docx-0-Gene
Caption: lists, we obtained a set of 44 “recessive lethal” diseases associated with 45 genes (**S1 Table**)  List of lethal, recessive Mendelian diseases considered in this study.(DOCX)  Click here for additional data file

Genes (27): ASPA, ASS1, CFTR, CLN5, DHCR7, ERCC8, FAH, GAA, GALC, GAN, GBE1, HEXA, HSD17B4, IDUA, LAMB3, NPC1, PEX7, POLG, POMGNT1, PPT1, PRF1, SLC22A5, SMARCAL1, SMPD1, STAR, TK2, TPP1
Column: pgen.1006915.s004.docx-0-Gene
Caption: 5% level, with a clear overall trend for observed frequencies to be above expectation (**S4 Table**)  P-values for each gene estimated by simulation, under a model of mutation-selection balance with a plausible demographic history.(DOCX)  Click here for additional data file

Genes (31): ASPA, ASS1, BCS1L, CFTR, CLN5, DHCR7, ERCC8, FAH, FKTN, GAA, GALC, GAN, GBE1, HEXA, HSD17B4, IDUA, LAMA3, LAMB3, NPC1, PEX7, POLG, POMGNT1, PPT1, PRF1, SLC22A5, SMARCAL1, SMPD1, STAR, TCIRG1, TK2, TPP1
Column: pgen.1006915.s002.xlsx-Table_S2-gene
Caption: disease and an early-onset, as well as no indication of effects in heterozygote carriers (**S2 Table**)  Information on 417 mutations associated with the severe form of lethal, recessive Mendelian diseases.(XLSX)  Click here for additional data file

Genes (18): ASPA, ASS1, BCS1L, CFTR, DHCR7, FAH, GAA, HEXA, HSD17B4, IDUA, LAMB3, NPC1, PEX7, POMGNT1, PPT1, SLC22A5, SMPD1, TPP1
Column: pgen.1006915.s003.xlsx-Sheet1-Gene
Caption: larger sample size (76,314 individuals with self-reported European ancestry) generated by the company Counsyl (**S3 Table**)  Information on 91 mutations associated with the severe form of lethal, recessive Mendelian diseases in Counsyl and ExAC databases.(XLSX)  Click here for additional data file

Paper: PMC5619689
